Paper: PMC8019641
Source: Rummagene, which extracts columns of genes from supplementary tables. Genes are given as human symbols even where the study used another organism, and not in the table's order.

Column: JO2021-5533923.nxml--ID
Caption: the parameter as follows: iteration times = 100 and max concern genes = 20 (**Table 2**)  The best prognosis-related model results selected by Rbsurv package in R0CD74IRF1CCL5GIMAP4HCSTCST7PSMB10HLA-DMAIL2RGCD3ESELPLGCORO1ACD3DGZMKCD48PSMB9CD2GBP4CD8A
Genes (28): CCL5 CD2 CD27 CD3D CD3E CD48 CD74 CD8A CORO1A CST7 CXCL9 GBP4 GIMAP4 GMFG GZMA GZMB GZMK HCST HLA-DMA HLA-DPB1 HLA-E IL2RG IRF1 NKG7 PSMB10 PSMB9 SELPLG TNFRSF1B

Column: JO2021-5533923.nxml--Gene
Genes (19): CCL5 CD2 CD3D CD3E CD48 CD74 CD8A CORO1A CST7 GBP4 GIMAP4 GZMK HCST HLA-DMA IL2RG IRF1 PSMB10 PSMB9 SELPLG
